Paper: PMC7077530
Source: Rummagene, which extracts columns of genes from supplementary tables. Genes are given as human symbols even where the study used another organism, and not in the table's order.

Column: JCMM-24-3157-s003.xlsx-Sheet1-Table_S3_Genes_directly_regulated_by_AFDN-DT
Caption: We identified 415 genes that were directly regulated by AFDN‐DT (Figure 5B‐C and Table **S3**)  Click here for additional data file
Genes (397): ABCC3 ACBD3 ACSS2 ACTB ACTG1 ADAM11 ADAT3 ADCK5 ADI1 ADPRM ADSS1 AGTPBP1 AHRR AKNA ALDH3A1 ALG10B ALG11 AMH ANKRD31 ANKRD36 ANKRD36C APLF ARC ARHGAP29 ARHGAP5 ARHGDIA ARHGEF10 ARL5B ARRDC2 ASF1B ASNS ATOH8 ATP1B1 ATP8A1 AZU1 B3GALT6 B4GALT6 BEGAIN BMI1 BMP2K BMP5 C12orf57 C1GALT1 C2CD4C CACNA2D1 CACNA2D4 CAMK4 CARD9 CARS2 CAV1 CAV2 CBFA2T3 CBX8 CCDC102B CCDC122 CCDC126 CCSER2 CD2AP CD7 CDH15 CDH3 CDHR5 CDK17 CDK6 CEBPG CEND1 CEP57L1 CFAP410 CFAP418 CHD5 CLDN7 CLEC11A CMTM3 CNTNAP3 COL14A1 COL5A3 CORO1A CPEB2 CPEB3 CRABP2 CREBRF CRLF1 CRTC1 CTBS CYSRT1 DACT3 DAXX DDAH1 DDIT4 DDX39A DENND3 DENND4A DENND4C DGKE DGKH DHRS13 DLK2 DLX1 DMXL2 DNAJB14 DOHH DOK3 DPY19L4 DST DUS3L DUSP1 DZIP3 EDEM3 EDN2 EFNA3 EFNA4 EGR1 EIF4A1 ELK4 ELMO3 EMID1 ENOX1 EPB41L1 EPHB3 ERN1 ERO1B ERRFI1 ESCO1 ESRRB ETNK1 ETS2 FAM20A FAM227B FAM43A FAM8A1 FAR1 FEM1C FJX1 FOS FOXN2 FOXO1 FRAT2 FSD1L GAB2 GAN GCLM GFPT1 GINS3 GJA3 GKAP1 GLIS3 GLS GNG13 GPCPD1 GPR135 GPR160 GTF2A1 GXYLT1 H1-10 H2AX HECTD2 HERC3 HMGCR HNRNPAB HNRNPM HOXD9 HSPA8 ID1 IER2 IGFBP3 INO80D IPMK IRF7 ITGAV ITGB4 ITGB8 JAK2 JAK3 JOSD2 JPH2 JUN JUNB KATNAL1 KDELR3 KDM1B KDM8 KIAA1958 KIF13B KIF27 KLF2 KLF4 KPTN LAG3 LANCL2 LCOR LCORL LMAN1 LRRC7 LRRK2 MADCAM1 MALT1 MAN1A1 MAN1A2 MAN2A1 MAP3K1 MAP3K2 MARCKSL1 MCAT MCEE ME1 MEGF9 METTL1 MIB1 MOB1B MPP7 MPPED2 MROH6 MYBL1 NADK2 NBEAL1 NDUFA11 NECAB2 NECTIN3 NEK1 NEUROD2 NME1 NOP56 NOTCH2NLA NPR3 NR1D2 NR4A3 NRP2 NRXN2 NUCB2 NUDT12 NUDT16L1 NUFIP2 NXF1 OSMR OTUD1 P2RY11 PA2G4 PABPN1 PARM1 PCGF5 PCMTD1 PDE3A PIK3C2A PINX1 PIP5KL1 PJA2 PKDCC PLAG1 PLD1 PLEKHH2 PLEKHO1 PLEKHO2 PLPP2 PLPP3 PLPPR5 PMAIP1 PNPLA8 POP7 POU3F2 POU5F1B PPAN PPARA PPIF PPM1K PPM1L PRKAR1B PROX1 PRR22 PRR35 PRR7 PTBP3 PTPN4 PURA QTMAN R3HCC1 RAB30 RAB33B RALGDS RALGPS2 RASA2 RB1CC1 RELL1 RFTN1 RHBDL1 RHBDL3 RHOB RICTOR RNF138 RNF19A ROCK1 RPP25 RPRML RPUSD1 RRM2B RTKN2 RUMY1 RUMY3 RUMY4 RYR2 SATB1 SC5D SCAI SCOC SDC1 SEPTIN9 SGPP1 SH3YL1 SHC2 SKIL SLC16A3 SLC25A40 SLC27A3 SLC2A13 SLC30A1 SLC4A4 SLC4A7 SLC5A2 SLC6A8 SMC5 SMIM15 SNAP91 SNX10 SOCS2 SOS2 SOX18 SPAG4 SPAG6 SPMAP2 SPON2 SRRT STON2 SURF2 SYDE2 TAMALIN TBX2 TET1 TFAP4 THOP1 TLE1 TMED5 TMEM119 TMEM121 TMEM160 TMEM170B TMEM179 TMEM263 TMEM267 TMEM65 TMEM87B TNFRSF13C TNFRSF25 TNXB TOR4A TOX3 TP73 TRAM1 TRAPPC5 TRIB3 TRIM47 TRPS1 TSPAN18 TTBK2 TTC33 TTC39B TTYH1 TUBA1A TUBB4B UAP1L1 UBALD1 UBE2V1 UBTF UHRF1 USP43 UVSSA VAMP4 WDFY1 WDR17 WDR97 ZBTB10 ZBTB20 ZBTB37 ZBTB7C ZC3H12C ZC3H6 ZDBF2 ZDHHC2 ZNF486 ZNF511 ZNF529 ZNF555 ZNF558 ZNF695 ZNF699 ZNF70 ZNF717 ZNF737 ZNHIT2

Column: JCMM-24-3157-s003.xlsx-Sheet1-Unnamed_1
Caption: We identified 415 genes that were directly regulated by AFDN‐DT (Figure 5B‐C and Table **S3**)  Click here for additional data file
Genes (396): ABCC3 ACBD3 ACSS2 ACTB ACTG1 ADAM11 ADAT3 ADCK5 ADI1 ADPRM ADSS1 AGTPBP1 AHRR AKNA ALDH3A1 ALG10B ALG11 AMH ANKRD31 ANKRD36 ANKRD36C APLF ARC ARHGAP29 ARHGAP5 ARHGDIA ARHGEF10 ARL5B ARRDC2 ASF1B ASNS ATOH8 ATP1B1 ATP8A1 AZU1 B3GALT6 B4GALT6 BEGAIN BMI1 BMP2K BMP5 C12orf57 C1GALT1 C2CD4C CACNA2D1 CACNA2D4 CAMK4 CARD9 CARS2 CAV1 CAV2 CBFA2T3 CBX8 CCDC102B CCDC122 CCDC126 CCSER2 CD2AP CD7 CDH15 CDH3 CDHR5 CDK17 CDK6 CEBPG CEND1 CEP57L1 CFAP410 CFAP418 CHD5 CLDN7 CLEC11A CMTM3 CNTNAP3 COL14A1 COL5A3 CORO1A CPEB2 CPEB3 CRABP2 CREBRF CRLF1 CRTC1 CTBS CYSRT1 DACT3 DAXX DDAH1 DDIT4 DDX39A DENND3 DENND4A DENND4C DGKE DGKH DHRS13 DLK2 DLX1 DMXL2 DNAJB14 DOHH DOK3 DPY19L4 DST DUS3L DUSP1 DZIP3 EDEM3 EDN2 EFNA3 EFNA4 EGR1 EIF4A1 ELK4 ELMO3 EMID1 ENOX1 EPB41L1 EPHB3 ERN1 ERO1B ERRFI1 ESCO1 ESRRB ETNK1 ETS2 FAM20A FAM227B FAM43A FAM8A1 FAR1 FEM1C FJX1 FOS FOXN2 FOXO1 FRAT2 FSD1L GAB2 GAN GCLM GFPT1 GINS3 GJA3 GKAP1 GLIS3 GLS GNG13 GPCPD1 GPR135 GPR160 GTF2A1 GXYLT1 H1-10 H2AX HECTD2 HERC3 HMGCR HNRNPAB HNRNPM HOXD9 HSPA8 ID1 IER2 IGFBP3 INO80D IPMK IRF7 ITGAV ITGB4 ITGB8 JAK2 JAK3 JOSD2 JPH2 JUN JUNB KATNAL1 KDELR3 KDM1B KDM8 KIAA1958 KIF13B KIF27 KLF2 KLF4 KPTN LAG3 LANCL2 LCOR LCORL LMAN1 LRRC7 LRRK2 MADCAM1 MALT1 MAN1A1 MAN1A2 MAN2A1 MAP3K1 MAP3K2 MARCKSL1 MCAT MCEE ME1 MEGF9 METTL1 MIB1 MOB1B MPP7 MPPED2 MROH6 MYBL1 NADK2 NBEAL1 NDUFA11 NECAB2 NECTIN3 NEK1 NEUROD2 NME1 NOP56 NPR3 NR1D2 NR4A3 NRP2 NRXN2 NUCB2 NUDT12 NUDT16L1 NUFIP2 NXF1 OSMR OTUD1 P2RY11 PA2G4 PABPN1 PALM2AKAP2 PARM1 PCGF5 PCMTD1 PDE3A PIK3C2A PINX1 PIP5KL1 PJA2 PKDCC PLAG1 PLD1 PLEKHH2 PLEKHO1 PLEKHO2 PLPP2 PLPP3 PLPPR5 PMAIP1 PNPLA8 POP7 POU3F2 POU5F1B PPAN PPARA PPIF PPM1K PPM1L PRKAR1B PROX1 PRR22 PRR35 PRR7 PTBP3 PTPN4 PURA QTMAN R3HCC1 RAB30 RAB33B RALGDS RALGPS2 RASA2 RB1CC1 RELL1 RFTN1 RHBDL1 RHBDL3 RHOB RICTOR RNF138 RNF19A ROCK1 RPP25 RPRML RPUSD1 RRM2B RTKN2 RUMY1 RUMY3 RUMY4 RYR2 SATB1 SC5D SCAI SCOC SDC1 SGPP1 SH3YL1 SHC2 SKIL SLC16A3 SLC25A40 SLC27A3 SLC2A13 SLC30A1 SLC4A4 SLC4A7 SLC5A2 SLC6A8 SMC5 SMIM15 SNAP91 SNX10 SOCS2 SOS2 SOX18 SPAG4 SPAG6 SPMAP2 SPON2 SRRT STON2 SURF2 SYDE2 TAMALIN TBX2 TET1 TFAP4 THOP1 TLE1 TMED5 TMEM119 TMEM121 TMEM160 TMEM170B TMEM179 TMEM263 TMEM267 TMEM65 TMEM87B TNFRSF13C TNFRSF25 TNXB TOR4A TOX3 TP73 TRAM1 TRAPPC5 TRIB3 TRIM47 TRPS1 TSPAN18 TTBK2 TTC33 TTC39B TTYH1 TUBA1A TUBB4B UAP1L1 UBALD1 UBE2V1 UBTF UHRF1 USP43 UVSSA VAMP4 WDFY1 WDR17 WDR97 ZBTB10 ZBTB20 ZBTB37 ZBTB7C ZC3H12C ZC3H6 ZDBF2 ZDHHC2 ZNF486 ZNF511 ZNF529 ZNF555 ZNF558 ZNF695 ZNF699 ZNF70 ZNF717 ZNF737 ZNHIT2

Column: JCMM-24-3157-s002.xlsx-Table_S2-Table_S2_Genes_differentially_expressed_upon_AFDN-DT_overexpression
Caption: RNA‐seq experiments in HGC27 cells with or without AFDN‐DT overexpression (Figure 5A and Table **S2**)  Click here for additional data file
Genes (1090): AASDH ABCA5 ABCC3 ABCC9 ABHD13 ABHD18 ABRAXAS1 ACBD3 ACSS2 ACTA2 ACTB ACTG1 ACTR6 ADAM11 ADAMTS6 ADAMTSL1 ADAT3 ADCK5 ADGRG6 ADI1 ADM5 ADORA1 ADPRM ADSS1 AGTPBP1 AHI1 AHRR AKAP11 AKAP6 AKAP9 AKNA ALCAM ALDH1L2 ALDH3A1 ALG10 ALG10B ALG11 ALPG ALPK1 AMH ANGPTL2 ANKRA2 ANKRD12 ANKRD31 ANKRD36 ANKRD36C ANKRD7 AP1S2 AP4E1 APBB2 APEX1 APLF APLN APOE APOL6 ARAP2 ARC ARFGEF3 ARHGAP29 ARHGAP5 ARHGAP6 ARHGDIA ARHGEF10 ARHGEF3 ARL13B ARL5A ARL5B ARMC6 ARMCX4 ARPC4 ARRDC2 ASF1B ASNS ATG4C ATM ATOH8 ATP1B1 ATP2B3 ATP5MC1 ATP6V0D1 ATP6V1B1 ATP8A1 AZU1 B3GALNT1 B3GALT2 B3GALT6 B4GALT6 BBIP1 BCAT1 BDP1 BEGAIN BEND6 BEST1 BET1 BIRC2 BIRC3 BKGD BLTP1 BMI1 BMP2K BMP5 BRCA2 BRD10 C11orf71 C12orf57 C14orf39 C18orf54 C1GALT1 C2CD4C C2orf69 C2orf92 C4orf33 C5orf34 C9orf72 CA4 CABLES1 CACNA1D CACNA2D1 CACNA2D4 CACNB4 CADM2 CALB2 CALCRL CAMK4 CAMKV CARD9 CARF CARS2 CASP6 CAV1 CAV2 CBFA2T3 CBR4 CBX8 CCDC102B CCDC116 CCDC122 CCDC126 CCDC15 CCDC171 CCDC186 CCDC191 CCDC7 CCDC71L CCDC78 CCDC82 CCDC86 CCNJL CCNQ CCPG1 CCSER2 CD2AP CD36 CD46 CD7 CDC14A CDH15 CDH3 CDHR5 CDK17 CDK4 CDK6 CDKL5 CDKN2B CDS1 CEBPG CEND1 CENPK CEP112 CEP126 CEP290 CEP44 CEP57L1 CEP85L CERK CETN3 CFAP263 CFAP410 CFAP418 CFAP68 CFAP69 CFHR3 CGGBP1 CGNL1 CHAC1 CHD5 CHIC1 CHRM1 CLDN7 CLEC11A CLUL1 CMTM3 CNR1 CNTNAP3 CNTNAP3B COA6 COBLL1 COG6 COL11A2 COL12A1 COL14A1 COL5A3 COL7A1 COQ8A CORO1A CPD CPEB2 CPEB3 CPEB4 CRABP2 CREB5 CREBRF CRLF1 CRTC1 CSAG2 CSRNP3 CST3 CTBS CTH CUL5 CUZD1 CXCL14 CXorf38 CYP24A1 CYP2R1 CYSRT1 DAB2 DACH2 DACT3 DAXX DCAF17 DCLK1 DCT DCTPP1 DDAH1 DDIT4 DDN DDX39A DDX49 DDX60 DDX60L DENND2A DENND3 DENND4A DENND4C DENND6B DEPDC1 DGAT2 DGKE DGKH DHRS13 DKK1 DKK3 DLK2 DLX1 DMXL1 DMXL2 DNAAF1 DNAH10 DNAH7 DNAJB14 DNAJB4 DNAJC24 DNAJC6 DOHH DOK3 DPH6 DPT DPY19L4 DRAM2 DSC1 DSC2 DST DTWD1 DTWD2 DUOX1 DUS3L DUSP1 DUSP7 DYNC2LI1 DYNLT3 DZIP3 EAF2 EDEM3 EDN2 EEA1 EFCAB7 EFHD2 EFNA3 EFNA4 EGF EGR1 EIF4A1 ELK4 ELMO3 ELMOD2 EMID1 EML5 ENKUR ENOX1 ENPP1 ENPP4 EPB41L1 EPB41L5 EPHB2 EPHB3 ERC2 ERCC4 ERG ERMP1 ERN1 ERO1B ERRFI1 ESAM ESCO1 ESRP1 ESRRB ETFRF1 ETNK1 ETS2 EXOC1L EXOSC5 EXPH5 EYS FAM110D FAM135A FAM149A FAM169A FAM20A FAM217A FAM222A FAM227B FAM43A FAM76B FAM8A1 FANCB FAR1 FBLN5 FBN1 FBN2 FBXO30 FBXO36 FBXO48 FEM1A FEM1C FEN1 FERMT1 FGF12 FGF21 FHIP2A FHL3 FIGN FJX1 FKTN FOLH1 FOS FOSB FOXN2 FOXO1 FPGT FRA10AC1 FRAT2 FREM2 FRK FSD1L FSIP2 FSTL4 FUT1 FUT3 G2E3 GAB2 GAB3 GABPA GABRA2 GAN GAS2L3 GCC2 GCLM GCNT4 GDF15 GDPD1 GFPT1 GFRA1 GIN1 GINS3 GJA3 GK5 GKAP1 GLIS3 GLS GNB3 GNG13 GOLGA8N GOLGA8R GOLT1B GPAT3 GPC3 GPCPD1 GPR135 GPR160 GPR162 GPRIN3 GRAMD1C GRIP2 GRWD1 GSAP GSDME GTF2A1 GULP1 GXYLT1 H1-10 H2AX H4C5 HACE1 HEATR5A HECTD2 HELB HENMT1 HERC3 HERC6 HHIP HIVEP3 HLTF HMCN1 HMGCLL1 HMGCR HMGCS1 HMMR HNRNPAB HNRNPM HOOK1 HOXB7 HOXD9 HPGD HSD17B2 HSPA13 HSPA8 HSPB3 HUNK HYCC2 ID1 ID3 IER2 IFT74 IGFBP3 IGFBP5 IGIP IGSF10 IGSF9 IKZF2 IL15 IL1RAP IL7R IMP3 INO80D INTU IPMK IRF7 IRX6 ITGA1 ITGAV ITGB4 ITGB7 ITGB8 ITPA ITPR1 JAK2 JAK3 JAKMIP3 JHY JMY JOSD2 JPH2 JRKL JUN JUNB KANSL1L KATNAL1 KATNBL1 KCNAB3 KCNT2 KDELR3 KDM1B KDM7A KDM8 KHDC1 KIAA1614 KIAA1958 KIF13B KIF14 KIF27 KLF2 KLF4 KLF5 KLHL28 KLHL31 KLHL4 KLHL5 KPTN KRT4 KTI12 LACTB2 LAG3 LAGE3 LANCL2 LCA5 LCMT2 LCOR LCORL LENEP LENG9 LEPR LGR4 LIG4 LIMS1 LIN7A LMAN1 LMBRD2 LMO1 LNP1 LOC102723996 LOC102725191 LOC122539214 LOXL1 LPP LRCH2 LRFN1 LRP1B LRRC1 LRRC3B LRRC40 LRRC7 LRRIQ1 LRRK2 LTN1 LURAP1L LY6G5C LYPLA1 LYPLA2 LYSMD3 MADCAM1 MALT1 MAN1A1 MAN1A2 MAN2A1 MANEA MAP3K1 MAP3K2 MAP9 MARCKSL1 MATR3 MBNL3 MBTPS2 MCAT MCEE MCM5 ME1 MEGF9 METTL1 METTL15 MFSD2A MGAT4A MIB1 MID2 MIGA1 MINDY2 MINDY3 MITF MKLN1 MME MMP16 MOB1B MON2 MOSPD2 MOXD1 MPP7 MPPED2 MRO MROH6 MRPS17 MRTO4 MSI1 MSMO1 MTM1 MTUS2 MTX3 MVB12B MYBL1 MYO5B MYSM1 MZT1 N4BP2L2 NABP1 NADK2 NALF2 NAPRT NBEAL1 NCOA5 NDFIP2 NDNF NDRG1 NDUFA11 NECAB2 NECTIN3 NEK1 NEK3 NEK5 NETO1 NEUROD2 NGDN NHLRC2 NHLRC3 NKAIN1 NKX1-2 NME1 NOL12 NOP16 NOP56 NOTCH2NLA NPHP3 NPL NPR3 NR1D2 NR2E3 NR4A3 NRP2 NRXN2 NUCB2 NUDT12 NUDT16L1 NUFIP2 NXF1 ODF2L OGFRL1 OMA1 ONECUT2 OSBPL8 OSMR OTOF OTUD1 OXR1 P2RY1 P2RY11 PA2G4 PABPC4L PABPN1 PAGR1 PANK3 PAQR3 PARD3B PARM1 PAWR PAX1 PCDH15 PCDH8 PCDH9 PCDHA3 PCDHA6 PCDHB9 PCDHGA5 PCGF5 PCMTD1 PCP4 PCSK1N PCSK9 PDE2A PDE3A PDGFRB PDK1 PGAP1 PGM3 PHC3 PHIP PHLDB2 PI4K2B PIGF PIGK PIGP PIK3C2A PINX1 PIP5KL1 PJA2 PKDCC PLA2G4A PLAG1 PLD1 PLEKHG1 PLEKHH2 PLEKHO1 PLEKHO2 PLOD2 PLP2 PLPP2 PLPP3 PLPPR4 PLPPR5 PMAIP1 PNP PNPLA8 POC1B POLK POLR1C POLR2L POLR2M POP1 POP7 POSTN POT1 POTEE POTEF POU3F2 POU5F1B PPAN PPARA PPIF PPM1K PPM1L PPP1R12C PPP1R9A PQBP1 PRELP PREPL PRKAA2 PRKAR1B PROX1 PRR19 PRR22 PRR35 PRR7 PRXL2A PTAR1 PTBP3 PTER PTGER3 PTGR2 PTPN4 PURA PUS10 PUS7L PYGO1 PYROXD2 QKI QRICH2 QTMAN R3HCC1 RAB11FIP2 RAB28 RAB30 RAB33B RAB36 RAB3IP RAB5IF RALGDS RALGPS2 RANBP3L RAPGEF3 RAPGEF4 RAPH1 RARB RASA2 RASAL1 RASSF8 RASSF9 RB1CC1 RBM12B RBM43 RBM44 REL RELL1 RFTN1 RHBDL1 RHBDL3 RHOB RICTOR RIPOR2 RNASEL RNF138 RNF169 RNF175 RNF19A RNF217 RNFT1 RNPC3 RO60 ROCK1 RORB RPP25 RPRML RPUSD1 RRM2B RRS1 RSPO2 RTKN2 RUMY1 RUMY2 RUMY3 RUMY4 RYR2 S100A5 SAMD12 SAMD5 SAMD9L SAMTOR SATB1 SAXO3 SC5D SCAI SCNN1A SCOC SCT SDC1 SDK2 SECISBP2L SEL1L SEL1L3 SEMA3C SEPSECS SEPTIN9 SERAC1 SERPINE2 SERPINF1 SERPINI1 SESN3 SESTD1 SETDB2 SF3B4 SGPP1 SGTB SH2B2 SH3BGRL2 SH3YL1 SHC2 SHISA4 SKIL SLC16A3 SLC16A7 SLC25A27 SLC25A34 SLC25A36 SLC25A40 SLC27A3 SLC27A6 SLC2A12 SLC2A13 SLC30A1 SLC30A4 SLC35A1 SLC35A3 SLC35G2 SLC36A4 SLC38A6 SLC49A3 SLC4A4 SLC4A7 SLC5A2 SLC5A3 SLC6A8 SLC7A11 SLFN5 SLITRK5 SLITRK6 SMC5 SMIM14 SMIM15 SNAP91 SNRNP70 SNX10 SNX13 SNX14 SNX16 SOCS2 SOCS4 SOS2 SOX18 SP5 SPAG4 SPAG6 SPEF2 SPMAP2 SPNS2 SPON2 SPRY3 SPTBN5 SRRT SSTR2 ST6GALNAC6 ST8SIA5 STARD4 STC1 STEAP2 STON2 STX17 STX7 SURF2 SVEP1 SYDE2 SYT11 SYTL1 TAFA2 TAMALIN TAOK1 TAS2R20 TBC1D23 TBC1D32 TBC1D8B TBX2 TCEA1 TCF7 TEC TENM1 TET1 TEX15 TFAP4 THAP2 THAP9 THOP1 TIMP1 TJP3 TLCD4 TLE1 TLR6 TMED5 TMED7 TMEM100 TMEM106B TMEM119 TMEM121 TMEM160 TMEM170B TMEM179 TMEM182 TMEM208 TMEM216 TMEM255A TMEM26 TMEM263 TMEM267 TMEM47 TMEM63C TMEM65 TMEM67 TMEM87B TMF1 TMTC3 TMX3 TNFRSF13C TNFRSF25 TNK1 TNNC1 TNXB TOE1 TOR4A TOX3 TP53INP1 TP73 TRAM1 TRAPPC14 TRAPPC5 TRDMT1 TREX2 TRIB3 TRIM47 TRIM51G TRIM69 TRIQK TRMT13 TRPC3 TRPS1 TRUB1 TSC22D3 TSPAN12 TSPAN18 TTBK2 TTC32 TTC33 TTC39B TTC9 TTYH1 TUBA1A TUBB4B TUBE1 TXNIP UAP1L1 UBA6 UBALD1 UBE2V1 UBN2 UBTF UFL1 UGGT2 UHMK1 UHRF1 UNC5D UPK3B URM1 USP43 USP45 USP53 UVSSA VAMP4 VPS13A VPS13C VPS18 VSTM4 VWC2 WDFY1 WDR17 WDR81 WDR89 WDR97 WNT4 WSB1 XIAP XK XRN1 YOD1 ZBED6 ZBTB10 ZBTB20 ZBTB25 ZBTB37 ZBTB41 ZBTB7C ZC3H12C ZC3H6 ZCWPW2 ZDBF2 ZDHHC2 ZDHHC21 ZDHHC23 ZFP36 ZFYVE16 ZGRF1 ZMAT3 ZNF114 ZNF138 ZNF200 ZNF25 ZNF277 ZNF362 ZNF429 ZNF441 ZNF449 ZNF451 ZNF460 ZNF483 ZNF484 ZNF486 ZNF492 ZNF493 ZNF511 ZNF519 ZNF525 ZNF529 ZNF546 ZNF555 ZNF558 ZNF571 ZNF572 ZNF573 ZNF579 ZNF581 ZNF611 ZNF616 ZNF621 ZNF654 ZNF678 ZNF680 ZNF681 ZNF695 ZNF697 ZNF699 ZNF70 ZNF714 ZNF717 ZNF721 ZNF724 ZNF730 ZNF737 ZNF771 ZNF780B ZNF805 ZNF808 ZNF816 ZNF83 ZNF892 ZNF91 ZNHIT2 ZNRF2 ZSCAN23

Column: JCMM-24-3157-s002.xlsx-Table_S2-Unnamed_1
Caption: RNA‐seq experiments in HGC27 cells with or without AFDN‐DT overexpression (Figure 5A and Table **S2**)  Click here for additional data file
Genes (1091): AASDH ABCA5 ABCC3 ABCC9 ABHD13 ABHD18 ABRAXAS1 ACBD3 ACSS2 ACTA2 ACTB ACTG1 ACTR6 ADAM11 ADAMTS6 ADAMTSL1 ADAT3 ADCK5 ADGRG6 ADI1 ADM5 ADORA1 ADPRM ADSS1 AGTPBP1 AHI1 AHRR AKAP11 AKAP6 AKAP9 AKNA ALCAM ALDH1L2 ALDH3A1 ALG10 ALG10B ALG11 ALPG ALPK1 AMH ANGPTL2 ANKRA2 ANKRD12 ANKRD31 ANKRD36 ANKRD36C ANKRD7 AP1S2 AP4E1 APBB2 APEX1 APLF APLN APOE APOL6 ARAP2 ARC ARFGEF3 ARHGAP29 ARHGAP5 ARHGAP6 ARHGDIA ARHGEF10 ARHGEF3 ARL13B ARL5A ARL5B ARMC6 ARMCX4 ARPC4 ARRDC2 ASF1B ASNS ATG4C ATM ATOH8 ATP1B1 ATP2B3 ATP5MC1 ATP6V0D1 ATP6V1B1 ATP8A1 AZU1 B3GALNT1 B3GALT2 B3GALT6 B4GALT6 BBIP1 BCAT1 BDP1 BEGAIN BEND6 BEST1 BET1 BIRC2 BIRC3 BKGD BLTP1 BMI1 BMP2K BMP5 BRCA2 BRD10 C11orf71 C12orf57 C14orf39 C18orf54 C1GALT1 C2CD4C C2orf69 C2orf92 C4orf33 C5orf34 C9orf72 CA4 CABLES1 CACNA1D CACNA2D1 CACNA2D4 CACNB4 CADM2 CALB2 CALCRL CAMK4 CAMKV CARD9 CARF CARS2 CASP6 CAV1 CAV2 CBFA2T3 CBR4 CBX8 CCDC102B CCDC116 CCDC122 CCDC126 CCDC15 CCDC171 CCDC186 CCDC191 CCDC7 CCDC71L CCDC78 CCDC82 CCDC86 CCNJL CCNQ CCPG1 CCSER2 CD2AP CD36 CD46 CD7 CDC14A CDH15 CDH3 CDHR5 CDK17 CDK4 CDK6 CDKL5 CDKN2B CDS1 CEBPG CEND1 CENPK CEP112 CEP126 CEP290 CEP44 CEP57L1 CEP85L CERK CETN3 CFAP263 CFAP410 CFAP418 CFAP68 CFAP69 CFHR3 CGGBP1 CGNL1 CHAC1 CHD5 CHIC1 CHRM1 CLDN7 CLEC11A CLUL1 CMTM3 CNR1 CNTNAP3 CNTNAP3B COA6 COBLL1 COG6 COL11A2 COL12A1 COL14A1 COL5A3 COL7A1 COQ8A CORO1A CPD CPEB2 CPEB3 CPEB4 CRABP2 CREB5 CREBRF CRLF1 CRTC1 CSAG2 CSRNP3 CST3 CTBS CTH CUL5 CUZD1 CXCL14 CXorf38 CYP24A1 CYP2R1 CYSRT1 DAB2 DACH2 DACT3 DAXX DCAF17 DCLK1 DCT DCTPP1 DDAH1 DDIT4 DDN DDX39A DDX49 DDX60 DDX60L DENND2A DENND3 DENND4A DENND4C DENND6B DEPDC1 DGAT2 DGKE DGKH DHRS13 DKK1 DKK3 DLK2 DLX1 DMXL1 DMXL2 DNAAF1 DNAH10 DNAH7 DNAJB14 DNAJB4 DNAJC24 DNAJC6 DOHH DOK3 DPH6 DPT DPY19L4 DRAM2 DSC1 DSC2 DST DTWD1 DTWD2 DUOX1 DUS3L DUSP1 DUSP7 DYNC2LI1 DYNLT3 DZIP3 EAF2 EDEM3 EDN2 EEA1 EFCAB7 EFHD2 EFNA3 EFNA4 EGF EGR1 EIF4A1 ELK4 ELMO3 ELMOD2 EMID1 EML5 ENKUR ENOX1 ENPP1 ENPP4 EPB41L1 EPB41L5 EPHB2 EPHB3 ERC2 ERCC4 ERG ERMP1 ERN1 ERO1B ERRFI1 ESAM ESCO1 ESRP1 ESRRB ETFRF1 ETNK1 ETS2 EXOSC5 EXPH5 EYS FAM110D FAM135A FAM149A FAM169A FAM20A FAM217A FAM222A FAM227B FAM43A FAM76B FAM8A1 FANCB FAR1 FBLN5 FBN1 FBN2 FBXO30 FBXO36 FBXO48 FEM1A FEM1C FEN1 FERMT1 FGF12 FGF21 FHIP2A FHL3 FIGN FJX1 FKTN FOLH1 FOS FOSB FOXN2 FOXO1 FPGT FRA10AC1 FRAT2 FREM2 FRK FSD1L FSIP2 FSTL4 FUT1 FUT3 G2E3 GAB2 GAB3 GABPA GABRA2 GAN GAS2L3 GCC2 GCLM GCNT4 GDF15 GDPD1 GFPT1 GFRA1 GIN1 GINS3 GJA3 GK5 GKAP1 GLIS3 GLS GNB3 GNG13 GOLGA8N GOLGA8R GOLT1B GPAT3 GPC3 GPCPD1 GPR135 GPR160 GPR162 GPRIN3 GRAMD1C GRIP2 GRWD1 GSAP GSDME GTF2A1 GULP1 GXYLT1 H1-10 H2AX H4C5 HACE1 HEATR5A HECTD2 HELB HENMT1 HERC3 HERC6 HHIP HIVEP3 HLTF HMCN1 HMGCLL1 HMGCR HMGCS1 HMMR HNRNPAB HNRNPM HOOK1 HOXB7 HOXD9 HPGD HSD17B2 HSPA13 HSPA8 HSPB3 HUNK HYCC2 ID1 ID3 IER2 IFT74 IGFBP3 IGFBP5 IGIP IGSF10 IGSF9 IKZF2 IL15 IL1RAP IL7R IMP3 INO80D INTU IPMK IRF7 IRX6 ITGA1 ITGAV ITGB4 ITGB7 ITGB8 ITPA ITPR1 JAK2 JAK3 JAKMIP3 JHY JMY JOSD2 JPH2 JRKL JUN JUNB KANSL1L KATNAL1 KATNBL1 KCNAB3 KCNT2 KCTD13 KDELR3 KDM1B KDM7A KDM8 KHDC1 KIAA1614 KIAA1958 KIF13B KIF14 KIF27 KLF2 KLF4 KLF5 KLHL28 KLHL31 KLHL4 KLHL5 KPTN KRT4 KTI12 LACTB2 LAG3 LAGE3 LANCL2 LCA5 LCMT2 LCOR LCORL LENEP LENG9 LEPR LGR4 LIG4 LIMS1 LIN7A LMAN1 LMBRD2 LMO1 LNP1 LOXL1 LPP LRCH2 LRFN1 LRP1B LRRC1 LRRC3B LRRC40 LRRC7 LRRIQ1 LRRK2 LTN1 LURAP1L LY6G5C LYPLA1 LYPLA2 LYSMD3 MADCAM1 MALT1 MAN1A1 MAN1A2 MAN2A1 MANEA MAP3K1 MAP3K2 MAP9 MARCKSL1 MATR3 MBNL3 MBTPS2 MCAT MCEE MCM5 ME1 MEGF9 METTL1 METTL15 MFSD2A MGAT4A MIB1 MID2 MIGA1 MINDY2 MINDY3 MITF MKLN1 MME MMP16 MOB1B MON2 MOSPD2 MOXD1 MPP7 MPPED2 MRO MROH6 MRPS17 MRTO4 MSI1 MSMO1 MT-ATP6 MT-ATP8 MT-CO1 MT-CO3 MTM1 MTUS2 MTX3 MVB12B MYBL1 MYO5B MYSM1 MZT1 N4BP2L2 NABP1 NADK2 NALF2 NAPRT NBEAL1 NCOA5 NDFIP2 NDNF NDRG1 NDUFA11 NECAB2 NECTIN3 NEK1 NEK3 NEK5 NETO1 NEUROD2 NGDN NHLRC2 NHLRC3 NKAIN1 NKX1-2 NME1 NOL12 NOP16 NOP56 NPHP3 NPL NPR3 NR1D2 NR2E3 NR4A3 NRP2 NRXN2 NUCB2 NUDT12 NUDT16L1 NUFIP2 NXF1 ODF2L OGFRL1 OMA1 ONECUT2 OSBPL8 OSMR OTOF OTUD1 OXR1 P2RY1 P2RY11 PA2G4 PABPC4L PABPN1 PAGR1 PALM2AKAP2 PANK3 PANO1 PAQR3 PARD3B PARM1 PAWR PAX1 PCDH15 PCDH8 PCDH9 PCDHA3 PCDHA6 PCDHB9 PCDHGA5 PCGF5 PCMTD1 PCP4 PCSK1N PCSK9 PDE2A PDE3A PDGFRB PDK1 PGAP1 PGM3 PHC3 PHIP PHLDB2 PI4K2B PIGF PIGK PIGP PIK3C2A PINX1 PIP5KL1 PJA2 PKDCC PLA2G4A PLAG1 PLD1 PLEKHG1 PLEKHH2 PLEKHO1 PLEKHO2 PLOD2 PLP2 PLPP2 PLPP3 PLPPR4 PLPPR5 PMAIP1 PNP PNPLA8 POC1B POLK POLR1C POLR2L POLR2M POP1 POP7 POSTN POT1 POTEE POTEF POU3F2 POU5F1B PPAN PPARA PPIF PPM1K PPM1L PPP1R12C PPP1R9A PQBP1 PRELP PREPL PRKAA2 PRKAR1B PROX1 PRR19 PRR22 PRR35 PRR7 PRXL2A PTAR1 PTBP3 PTER PTGER3 PTGR2 PTPN4 PURA PUS10 PUS7L PYGO1 PYROXD2 QKI QRICH2 QTMAN R3HCC1 RAB11FIP2 RAB28 RAB30 RAB33B RAB36 RAB3IP RAB5IF RALGDS RALGPS2 RANBP3L RAPGEF3 RAPGEF4 RAPH1 RARB RASA2 RASAL1 RASSF8 RASSF9 RB1CC1 RBM12B RBM43 RBM44 REL RELL1 RFTN1 RHBDL1 RHBDL3 RHOB RICTOR RIPOR2 RNASEL RNF138 RNF169 RNF175 RNF19A RNF217 RNFT1 RNPC3 RO60 ROCK1 RORB RPP25 RPRML RPUSD1 RRM2B RRS1 RSPO2 RTKN2 RUMY1 RUMY2 RUMY3 RUMY4 RYR2 S100A5 SAMD12 SAMD5 SAMD9L SAMTOR SATB1 SAXO3 SC5D SCAI SCNN1A SCOC SCT SDC1 SDK2 SECISBP2L SEL1L SEL1L3 SEMA3C SEPSECS SERAC1 SERPINE2 SERPINF1 SERPINI1 SESN3 SESTD1 SETDB2 SF3B4 SGPP1 SGTB SH2B2 SH3BGRL2 SH3YL1 SHC2 SHISA4 SKIL SLC16A3 SLC16A7 SLC25A27 SLC25A34 SLC25A36 SLC25A40 SLC27A3 SLC27A6 SLC2A12 SLC2A13 SLC30A1 SLC30A4 SLC35A1 SLC35A3 SLC35G2 SLC36A4 SLC38A6 SLC49A3 SLC4A4 SLC4A7 SLC5A2 SLC5A3 SLC6A8 SLC7A11 SLFN5 SLITRK5 SLITRK6 SMC5 SMIM14 SMIM15 SNAP91 SNRNP70 SNX10 SNX13 SNX14 SNX16 SOCS2 SOCS4 SOS2 SOX18 SP5 SPAG4 SPAG6 SPEF2 SPMAP2 SPNS2 SPON2 SPRY3 SPTBN5 SRRT SSTR2 ST6GALNAC6 ST8SIA5 STARD4 STC1 STEAP2 STON2 STX17 STX7 SURF2 SVEP1 SYDE2 SYT11 SYTL1 TAFA2 TAMALIN TAOK1 TAS2R20 TBC1D23 TBC1D32 TBC1D8B TBX2 TCEA1 TCF7 TEC TENM1 TET1 TEX15 TFAP4 THAP2 THAP9 THOP1 TIMP1 TJP3 TLCD4 TLE1 TLR6 TMED5 TMED7 TMEM100 TMEM106B TMEM119 TMEM121 TMEM160 TMEM170B TMEM179 TMEM182 TMEM208 TMEM216 TMEM255A TMEM26 TMEM263 TMEM267 TMEM47 TMEM63C TMEM65 TMEM67 TMEM87B TMEM8B TMF1 TMTC3 TMX3 TNFRSF13C TNFRSF25 TNK1 TNNC1 TNXB TOE1 TOR4A TOX3 TP53INP1 TP73 TRAM1 TRAPPC14 TRAPPC5 TRDMT1 TREX2 TRIB3 TRIM47 TRIM51G TRIM69 TRIQK TRMT13 TRPC3 TRPS1 TRUB1 TSC22D3 TSPAN12 TSPAN18 TTBK2 TTC32 TTC33 TTC39B TTC9 TTYH1 TUBA1A TUBB4B TUBE1 TXNIP UAP1L1 UBA6 UBALD1 UBE2V1 UBN2 UBTF UFL1 UGGT2 UHMK1 UHRF1 UNC5D UPK3B URM1 USP43 USP45 USP53 UVSSA VAMP4 VPS13A VPS13C VPS18 VSTM4 VWC2 WDFY1 WDR17 WDR81 WDR89 WDR97 WNT4 WSB1 XIAP XK XRN1 YOD1 ZBED6 ZBTB10 ZBTB20 ZBTB25 ZBTB37 ZBTB41 ZBTB7C ZC3H12C ZC3H6 ZCWPW2 ZDBF2 ZDHHC2 ZDHHC21 ZDHHC23 ZFP36 ZFYVE16 ZGRF1 ZMAT3 ZNF114 ZNF138 ZNF200 ZNF25 ZNF277 ZNF362 ZNF429 ZNF441 ZNF449 ZNF451 ZNF460 ZNF483 ZNF484 ZNF486 ZNF492 ZNF493 ZNF511 ZNF519 ZNF525 ZNF529 ZNF546 ZNF555 ZNF558 ZNF571 ZNF572 ZNF573 ZNF579 ZNF581 ZNF611 ZNF616 ZNF621 ZNF654 ZNF678 ZNF680 ZNF681 ZNF695 ZNF697 ZNF699 ZNF70 ZNF714 ZNF717 ZNF721 ZNF724 ZNF730 ZNF737 ZNF771 ZNF780B ZNF805 ZNF808 ZNF816 ZNF83 ZNF91 ZNHIT2 ZNRF2 ZSCAN23
